Paper: PMC3602204
Gene lists read by software from the paper's tables and supplementary files (Rummagene). Names were converted to human gene symbols, whatever the organism studied; row order is not kept.

Column: 1471-2164-14-116.nxml--Symbol
Caption: that hydroxycarbamide, a γ-globin inducer, activated p38 mitogen-activated protein kinase (MAPK) and c-jun expression [**1**]  Human G protein-coupled receptor signaling pathway profile in erythroid progenitor cells, of peripheral blood origin, after treatment with hydroxycarbamideControl±SDADRB2DRD1DRD2DRD5S1PR2PTGDRPTGER1AKT1ADIPOQPRPF18LHBJUNBIL8ELK4HSPA4HSP90AA1SOCS1HSD3B1SERPINE1JUNYWHAZMAX
Genes (22): SOCS1, S1PR2, PRPF18, HSPA4, JUNB, PTGER1, CXCL8, DRD2, LHB, HSP90AA1, MAX, ELK4, PTGDR, YWHAZ, ADRB2, HSD3B1, JUN, AKT1, SERPINE1, DRD1, DRD5, ADIPOQ
